Paper: PMC9944062
Gene lists read by software from the paper's tables and supplementary files (Rummagene). Names were converted to human gene symbols, whatever the organism studied; row order is not kept.

Column: biomimetics-08-00070.nxml--F
Caption: in Table 2 are single-peak test functions, F8–F13 are multi-peak test functions listed in **Table 3**  Multi-peak test functionsF8F9F10F11F12F13
Genes (5): F12, F9, F10, F11, F8
